Paper: PMC2707631 (part 1 of 2)
Source: Rummagene, which extracts columns of genes from supplementary tables. Genes are given as human symbols even where the study used another organism, and not in the table's order.

Column: pone.0006274.s007.xls-Sheet1-Unnamed_1
Caption: enriched gene sets between the two survival groups for UCSF-1, MDA, and UCLA, respectively (**Tables S1**)  124 significantly enriched gene sets identified from primary GBM cohorts of MDA(0.11 MB XLS)  Click here for additional data file
Genes (542): PTK2B, SERPINA5, PTPRJ, LAT, MSH5, SKP1, CXCL8, CDKN2D, ID4, SSTR1, ATM, AKT2, GRB7, ITPA, CCNK, LCK, CLNS1A, MAD1L1, MOS, GSK3B, TCF12, CCNB2, TOP2A, PPARG, TMSB10, MCM7, CD14, IL6, PINX1, NCOA4, CCL27, ABCA3, FGF18, GRB10, CEACAM6, BUB1B, RRM2, FOXN3, IFNA17, ADA, BLNK, CSF3, ELF3, CBLC, RPS6KB1, NRAS, NFATC2, TNFRSF10A, HMG20A, XRCC4, CCN1, PTPN11, CUL1, CD86, FADD, NME2, ST3GAL3, CD58, CREB3L4, IL22RA2, PRKG1, CLDN4, PHB1, CALM2, DNMT3B, HPR, PENK, LMNA, CD22, MTHFS, GRB2, SYNJ2, FHIT, SOCS6, CSH1, TNFRSF1B, PPARA, AKT3, GNAS, CCNA2, MAP2K4, GADD45A, MTOR, MUTYH, AIF1, OSM, UBE2C, RFC3, PIN1, NR2F1, CLU, SART1, NEK9, MCM4, TNF, UCK1, MBD4, SOS2, CR1, PRM1, E2F3, CCND1, MRE11, MARS2, CCL2, HDAC4, MCM3, IL10, DEFA1, IGF2, STX8, EIF2AK4, DUSP6, SMAD4, PML, PMS2, TXNRD1, SMC1A, ORC5, CCR7, CISH, UPB1, EDN2, CFL1, CCL20, SRC, HRAS, FGF13, BTG3, VEGFC, LPL, SET, ITPR2, IFNA21, TNFSF4, CD4, CDC25A, GNB5, RFC4, CREB3, SCGB3A1, DDIT3, TLR6, GNA11, ADGRA2, EIF2AK2, TNFAIP6, NME6, GJB5, GAK, FANCG, EIF2S1, IL1A, ANXA8, VAV2, EXO1, TENT4A, MLH3, RBL1, RAF1, HDAC2, TRDMT1, MAPK11, FAS, MAPK14, MSH2, TONSL, CDKN1A, PLP1, STX18, PI3, NFYC, CCR1, MSH6, CDC20, CDK7, TP73, ERBB2, CUL4A, PTPRO, HSPA1A, CCN2, MYF6, SH3GLB2, INHA, RAD51C, CCND2, CALM3, CCNG1, PTHLH, FOS, LATS1, IL3, FES, ACP1, BTK, CKS1B, NCOA6, ATP6V0C, NMI, TLK1, ATRX, MT1G, N4BP2, CDC34, BAX, CDKN2C, PRKCB, PNKP, TFIP11, IGF1, AK2, FH, TCF19, GNRH1, E2F2, PPM1E, RUVBL1, RAN, E2F4, DNAJA3, GRP, CDC6, TOP3A, CDK2, ABCA1, RAB3A, MAP3K20, CCNB3, GJA1, CDK6, BRCA2, KIF2C, PPP3CA, ERCC1, WNT5A, PTMA, POLD2, APC, BUB3, KIR3DL1, JUNB, WEE1, PIK3C3, VAV1, SORL1, UBE2V2, CSF1R, GUCY2C, NME1, TNFRSF9, PGF, ERCC5, NGF, PPP3CB, TERF1, CALM1, MPEG1, PIK3CA, PIK3R1, CSNK1E, RBBP4, HLA-DRA, PTTG1, MDM2, AKT1, RAD50, JUN, PRIM1, MYBL2, CDC37, BECN1, BIN1, CCNA1, WNT1, DUT, SP100, CX3CL1, ALDH1L1, BRD2, CACNA1A, PPID, BTC, LDLR, DAG1, TGFB1, CCL5, CDC16, RPS6KB2, CXCR4, TIMP1, FANCC, PRKCA, RAD17, GAL, CXCL5, CCNH, CDC25C, SSTR2, ST13, MAPK8, CENPE, EGFR, TUBG2, CCNB1, PICALM, DUSP14, POLA1, UBA1, PRKACG, KLRC2, HSPA1L, CDSN, CDKN1B, IRAK2, ORC2, RAD51, TIMP3, ORC3, MAS1, MAPK3, LMNB2, FZD9, NEK1, CCNF, ADM, BATF, DLEC1, CAD, HLA-A, TLR10, CDC25B, SOX30, ST3GAL2, CHIC2, SOS1, UBE2B, NTRK1, UBE2N, NUDT3, BCR, IL1B, HPRT1, RFC2, CHEK1, TNFRSF1A, TGFB3, PAK1, MERTK, HGF, CDK4, BMI1, BRIP1, CTPS1, POLH, ORC6, TYMS, NFKB1, CDC23, ATF5, HES1, PTAFR, LRP2, DNMT1, ACTN1, GNAQ, SAG, ADD1, DDX11, COL11A1, STAP1, NUDT4, AMPH, MAP2K7, CCNG2, VCL, MAP3K7, CHEK2, POLB, CD80, ARF1, ACTN3, XAB2, XPA, TFDP1, GGA1, PFDN4, ABCG2, DFFA, EFNA1, C3, RAD23A, TP53, MAP2K1, RAD54B, RAC1, TRAF2, ABL1, NFIB, PMS1, CDK5, POLR2K, POLR2I, NR3C1, SMARCB1, NDP, AR, RRM1, BLM, MYT1, FANCF, IFNGR1, DLGAP5, E2F6, CREBBP, MAP2, CXCL6, CDC5L, AK1, CCNE2, CCNI, USH1C, GJB6, STC2, IL9, MNAT1, TTK, RAD21, FOSL1, BCL2L2, CDK13, SMARCD3, FEN1, FECH, ARF3, ORC4, PSMB10, VHL, STAT3, RPA2, RAC2, AP2A1, RAD23B, CCNE1, KNTC1, IL18, MAP2K6, TOB2, LUM, SHMT1, ITGB1, HDAC8, FCGR1A, CYTH3, CRIP1, MSH4, POLG, SRD5A1, JAK1, PTEN, SPP1, PPP1CC, ENTPD1, CDKN2A, TOP2B, TNXB, STAT1, RPA1, CDK11B, NUDT1, PTPRC, MAD2L1, HOXA5, CAV2, KIT, KLK10, DHODH, SH3KBP1, TPD52, ADAM29, IGFBP7, RAD51B, CSF2RB, KCNQ5, IL13, BCL2, WNT6, MAPK1, RERG, HDAC1, CDKN3, ARF4, CD19, CTNNA1, GMNN, TLK2, ANAPC2, EP300, PAX5, AK5, ITK, POLR2E, KRT14, STAT5B, SYK, MLH1, FZD7, MYD88, NACA, RUVBL2, LY96, ERCC3, RB1, EMD, MCM2, MST1R, BRCA1, GUCY2D, GSTA4, ADAM2, SOX10, SMO, DCLRE1A, B4GALT5, CTPS2, MGMT, PEA15, IFNB1, GBA3, IFITM1, CHUK, FGF1, PRKDC, APCS, PPP2R1B, F2R, FKBP5, TAB1, CRKL, ESR1, C6, ESPL1

Column: pone.0006274.s007.xls-Sheet1-Unnamed_2
Genes (559): CDKN2D, GUCY2F, CRADD, LYN, HOXB6, CCNG1, MLH1, POLA1, POLD1, TNKS, KPNA2, FGR, VAV1, CAPNS1, PAX8, IFNG, GNAS, XRCC3, ITGB1, VHL, TNFSF13, CCNA1, CCND3, CRKL, SPAM1, EMP1, MCL1, CSK, CENPE, ORM1, ATM, TLK2, XAB2, N4BP2, TAP1, TENT4A, EGFR, CPNE1, PREX1, POLR2A, FHIT, TGFB1, AKT2, IGFBP4, CAD, CXCL12, RET, CLTC, RELA, TOP3A, IL15, GAL, IL10RB, MAFG, TM4SF4, SKP2, CCNB1, PCNA, TUBG1, PTTG1, KNTC1, MAT1A, TNFRSF17, TRADD, TERF1, EDN2, TNFSF8, RPA2, RAD51B, PTP4A1, BLM, MSH6, CD53, TTC1, HIC1, CHEK1, GRB7, THRA, DAPP1, LRP2, NEK4, ADAM29, IFNGR1, GRB2, DCLRE1A, ERCC2, F2R, SYT1, PIK3CD, IL4, NCOA6, CUL1, CLU, SHC1, PRDX1, MITF, CD40LG, NFKB1, TESK1, RAD1, ANAPC2, C1R, CXCL1, GRB10, PIN1, MSH2, ATR, NR0B2, GUCY2D, CCL5, CDC16, DNAH9, MAD1L1, EMP3, MAP3K8, ERCC4, PTPN6, SMAD3, POLH, GGT1, TLR9, PTPN11, IRF1, IKBKB, DDB2, PFDN5, COL11A1, PTPRC, SST, ACP3, RUVBL2, CSF1, MCM2, POLQ, TEC, MTR, NFYC, PINX1, SDC1, PRKCB, S100A6, BTK, GNAQ, RBX1, NR6A1, POLR2B, SPP1, NPR1, MAPK3, TNFAIP2, RBBP4, VEGFB, INHBB, PPP3CC, POLRMT, MRE11, CSF3, SMARCE1, GJA1, AREG, NFKBIB, ATRX, FGF7, ORC4, AKR1A1, PTEN, XPA, JAK3, NFATC2, LDLR, CCNH, MBL2, CNTN1, WEE1, CCL2, CDKN3, RAD23A, NUDT1, TOB2, CDC25B, NFATC1, AHCY, CBL, RUVBL1, MAPK12, COL7A1, CXCL6, BCR, TOP1, NXT1, E2F1, CKS1B, MATK, TNFRSF1B, CD7, PAK2, GJB2, MT1H, CD79A, IL1A, BTG3, TYK2, SPHK1, CDA, NME2, MAPK14, ESPL1, KRT15, EWSR1, RFC4, MCM6, HDAC3, IMPDH2, RB1, NEK1, TP53, PIAS3, RAN, MLH3, CBS, TP53BP2, FCER1G, IL18, TREX1, BAG4, CDC42BPA, KLK10, ITGB2, CDC45, KITLG, BRCA2, RAG1, CDKN2B, CCR5, FPR1, FGF18, CAMK2G, TNFRSF11A, GLUL, FGFR1, MYC, OSM, BCL2, WNT6, KLK6, HSD11B1, AK5, SMARCA5, POLK, HDAC2, FANCA, ORC1, GADD45A, STX7, ESR1, FLOT2, JAK1, CDKN2C, FASLG, STC2, POLE, ARF6, GAS7, MAP2K1, FANCG, HMGB1, IL1B, CCNE1, PTGFR, IRF9, AKT1, CDC20, PRKDC, SELP, MAPK8, GSK3B, IL9, PPP3CA, IFI16, CCNI, CSF1R, BCAR3, KIF22, DOK1, CDC25C, TUBA4A, BUB3, SERPING1, CDK7, CCNE2, CD86, MAP2K2, S100A8, IL1RN, CHD1, MET, ECSIT, TOP2B, IFNA21, CXCR4, NUP214, EPHB2, LMNB2, MUSK, TAF1, CDC34, TNFSF14, RAD21, MST1R, CDKN1C, CDK2, DHFR, AGT, APEX1, EXO1, CDK4, GSTM3, NFATC3, RERG, NDRG1, MERTK, PRKCA, PLCG2, CTCF, SOS1, MYOD1, SYK, EEF1A1, NTRK1, GPER1, PLCE1, AMPH, DCK, CXCL8, PLCB1, MAP2K3, FEN1, S100A11, PTPN14, MCM4, BIN1, RAF1, PRIM1, RPS6KA3, KIT, KLK5, FRK, LMNB1, TNF, TK2, CCNF, S100A7, CANT1, PNKP, RAD18, CCR7, ITPR2, CDAN1, IL13, TNFRSF10B, DIAPH2, POLG, EPS15, HUS1, RAD50, CCL11, ABCG2, DNASE1L3, CCT2, CCL20, NBL1, WT1, B4GALT3, PPIL1, MAD2L2, PTPRU, MGMT, DUSP3, TP73, ATF6B, MAP3K14, TGFB2, TLR4, OTOF, PMS1, SULT1A1, RIPK1, NMB, RAD23B, IL10, UBE2M, BATF, TNFRSF6B, STAT5A, B4GALT1, CREB3L1, PPP3CB, PTMS, SMAD4, CCNG2, LATS1, PXN, FCGR1A, WNT7A, HLA-DRB1, CCND1, PIK3CA, RPS27A, RBBP8, CDK11B, BCL2L2, HGF, FANCF, PRB1, TYMS, PTTG2, UBE2N, MCM3, PDGFRA, IFNGR2, LRP3, TAB2, DDX11, YWHAH, CAV1, NUDT4, MNDA, IGF1, POMC, DUSP1, FOS, RFC1, ELK1, PMS2, TTK, ABL1, UBA1, ATF3, PTK2, IL6, ABCF2, CD24, CDC7, POLR2L, TFDP2, FOLR1, STX18, CREB3L3, NUDT2, PPP1R13B, E2F4, RAB3A, CDC14B, CR2, NME1, TCF3, TOPBP1, ITGAL, RRAS, UBE2C, NFKBIL1, DAXX, MYD88, DNAJC7, WNT10B, UBE2B, GATA3, ID1, CTNNA2, ICAM1, CALM1, DPYD, BRD2, BUB1, MEST, ERCC1, ENDOG, PPM1D, CDK13, POLR2D, MSH5, PPP2CB, CDKN2A, CDKN1B, MAP3K20, VCAM1, MTHFR, CDC25A, SSTR2, MXI1, DUT, INPP5D, SOX30, ITPR3, E2F5, PRKG2, RPA3, GADD45G, KRT14, RAP1A, GNG10, MUTYH, GSK3A, EIF2AK4, MMP23B, BRCA1, NT5E, PIK3CG, CDKN1A, RAD51D, MAK, PTAFR, NFIB, ADK, IFNA17, ERCC5, CDK5R1, RPA1, CCR1, CCNK, SUMO1, BUB1B, RPS6KA2, AGER, RAD51, TPD52L1, TGFBR1, CDC23, SKP1, RPA4, UBE2V2, SHMT2, CHIC2, ORC2, PLCG1, MSH4, PRM1, RAD51C, UMPS, PTK2B, FOXN3, ERCC6, CAMKK2, DNAJC3, CDK6, CX3CL1, ORC6, BAX, ORC3, NFKBIE, CDK3, MAP3K7, SHMT1, NFKBIA, ST3GAL1, RARA, TGFB3, RAD17, NFKB2

Column: pone.0006274.s007.xls-Sheet1-Unnamed_3
Genes (527): KLRD1, GJB1, TGFB1I1, ABL1, CUL4A, TNFSF9, H1-0, E2F2, UBC, CRIP2, MGMT, SMARCB1, S100B, CDK8, ESR1, TLR2, MSR1, RFC3, SH2D2A, TAP2, CCL2, RAD51B, MACF1, PAK1, XRCC3, IFNA21, STAT5B, HMGB2, NR6A1, ITGAL, E2F6, WRN, TNFSF13B, CXCL2, IL5, FN1, DTYMK, DUSP11, ERCC6, NEK4, FGFR3, CDC14C, CDC34, RB1, DDX11, FANCG, CXCR4, MUTYH, SYK, AKT3, CD72, FGF1, ATRX, BUB3, IL20, PSMD8, NME1, NF1, FKBP1A, ETS1, BAX, FPR1, TOP1, NME2, MAD1L1, PPM1D, TRIP10, GAP43, ANAPC2, PLCG1, CRK, E2F1, CDC16, PENK, PPIL2, NOG, CDC25B, MAP3K1, MAFK, RAD23B, BRD2, FANCC, IFITM1, FOSL1, PPP1R15A, MSH5, CAPG, S100A11, SELPLG, AKR1C1, PTPRC, KPNA2, MXI1, TOPBP1, CSK, CDK11B, MCM6, HLA-DRB1, CXCL5, PLAUR, BCCIP, RUVBL1, RPS27A, ITPR1, TOP2A, PTHLH, PCNA, TGFA, PLPP3, MAPK3, PRM1, BRCA2, CDK6, FLT1, KLRC1, ORC1, BIN1, TFAP2A, DLG5, CPNE3, CDKN2A, HRAS, INS, CHEK2, EEF1A1, ACTN2, TESK2, RAD18, FGR, CCNB1, SOCS3, KRT17, TNFRSF1A, PRAM1, NUDT4, AKT2, SPHK1, AIF1, KRT14, POLR1B, IL9, GNAS, NFATC2, EGF, AP1S2, APBB1IP, CAV2, PLCG2, MAP2K1, ABCG1, POLA1, PFDN4, GUCY2F, MAPK14, RAF1, NBL1, GRB10, ERCC3, DNMT3A, WNT7A, DNM1, LATS1, CDKN1B, CSF2, CXCL1, CHUK, CRABP2, POLQ, CCND1, ID2, JUN, NPY1R, SKP1, IL22, MADD, RXRA, NCOA6, FCER1A, AKR1A1, TNFSF10, GSK3B, MTOR, LTA, TAX1BP3, PLA2G2D, ERCC1, CDKN2B, CDKN3, IFNGR2, TNFRSF1B, NFKBIA, FGFR1, MTHFD2, ATR, NUDT1, MAP3K7, BRCA1, OSM, PNKP, CDK13, CALM2, GAB1, IGF1R, RAD50, B4GALT2, MST1, MTHFD1L, PINX1, FCGR2B, CRYAB, BLM, IL18, MAPK8, POLL, IKBKG, CCNK, CDK4, KIF22, ROCK2, SST, MYB, FLOT1, NFAT5, ITGB1, MAD2L1, YES1, KIF2C, SRC, MLH3, ITGB2, PSMD4, RIPK1, POLK, C7, CCNG2, ESPL1, MT2A, GNRH1, TPD52L1, CDC25C, MDM2, CALM1, GPI, CDC42BPB, PIN1, PIK3CD, GRB7, MNDA, CDC14B, RAD54B, WNT1, PLCB1, GNG11, CD79B, HDAC7, CCNG1, NT5C, DUT, CD40, PTN, CCNE1, EPS8, CKS1B, TYMS, TNF, YY1, PRKCA, MSH6, UBA1, CDKN2C, TOP3A, CDC37, BLNK, MSH2, CDK3, BUB1B, LDOC1, CD14, ATM, PGLYRP1, RAD9A, MSH4, PDK1, CCNB2, SH3GLB1, WT1, IFNAR2, WEE1, PRKDC, CCL27, FOS, TGFB1, POLD4, MCM5, TP53, CCR1, TACSTD2, RAB3D, DUSP4, CRIP1, CCND3, UBE2V2, SH3KBP1, PMS2, NQO1, DCK, RUVBL2, EDN2, TESK1, CLDN11, GJB6, ITPKB, MCM2, PRDX2, RRM1, CDC20, CDC25A, C5, KLRC3, AMPD1, SKP2, KNTC1, CPNE6, CD86, MOG, RAD51, HMGB1, BCR, MAPK12, ITSN2, MAPK1, TNFRSF17, FYN, MRE11, KLK7, RAD17, HDAC4, HOXA1, MX1, LYN, CDK7, CSNK1D, NFATC4, CDK17, UBE2N, PTMS, ADM, CDC45, VAV1, ELK1, CES1, RAN, DCTD, STX6, DDB2, POLE, CCND2, PSEN2, PML, TUBG2, ELK3, IL11, GADD45G, VAV2, MTMR3, INHA, TTK, UPP1, IL10, SHC1, TRAF6, JAK2, TLR3, NKTR, SSTR1, MAPK11, CCNA1, EIF2S2, FOXO3, UBE2B, SOX15, MAP2K3, HGF, PDGFRA, NACA, MAP3K20, SPRED1, HMOX1, CDK2, DHFR, NUP214, PMS1, HDAC6, MYOG, CCNE2, FGF21, NEK1, EXO1, VEGFC, PTTG1, UBE2C, MTHFD1, NFATC1, S100A6, GRIN2D, SPHK2, STAT2, FOLR1, PPP2R1B, TNKS, CST3, FUT8, TK1, IL1B, GADD45A, CCNA2, CHEK1, RALA, PTP4A3, ITPR3, TEK, CR2, SET, NRCAM, HERC1, TNFSF14, CD58, CTCF, S100A3, HSPA1L, TERF2, GGA1, NEDD8, IFNA1, TNFRSF11A, GBA2, CXCL8, FANCE, ZAP70, TFDP1, MPDZ, UNG, CBL, RFC5, XRCC4, GNAQ, EDN3, PRKCB, MAP2K6, PTTG2, SMAD3, RELA, EGFL6, BLVRB, CENPE, WNT11, PPP3CC, POLD3, PIK3CA, IKBKB, XPA, PSME4, AMH, STAT1, PLCE1, POLG, ANXA8, ORC6, MBD4, PTPN6, FEN1, HDAC3, N4BP2, SIRT1, MCM4, HOXB7, CDKN1A, DUSP1, NEK9, SYT1, CDC23, FADD, RPS6KA1, CCNH, SOCS1, GSTA2, ERCC5, RAD21, PPP3CA, CTH, MCC, CCNI, BLVRA, PTPRA, MCM7, POLE2, BECN1, CHD5, NFKB1, LRP3, CASP2, CD4, TP73, PTPN11, PITX2, CALM3, SHMT2, CYP3A5, EIF2AK4, FABP5, ORC4, AKT1, MLH1, DDIT3, MYC, ACAT1, APCS, MT1X, GMPS, GNA11, BIRC5, TNFSF15, TYK2, IGF1, RAD51D, TERF1, CASP3

Column: pone.0006274.s007.xls-Sheet1-Unnamed_4
Genes (515): LPAR2, BCL10, PSEN2, SPP1, CUL1, PIK3R1, IL10, MTOR, HDAC5, CDC7, CXCR4, CD14, MAP4K1, ATR, YY1, TP73, GUCY1A2, ID3, RBBP4, FKBP4, UGCG, SRC, PDGFB, E2F5, TOB2, CDC34, CASP8, SYK, FOSB, CLDN11, DFFA, TTK, KIF2C, GADD45A, EYA4, LPL, TFDP1, LGR6, IFNAR1, GART, ATP6V0C, NF1, GSK3B, N4BP2, TGFB1, FASLG, BLM, SMARCC2, SERPINA3, CCNG2, CDT1, CRK, MYF5, IL9, TP63, SOCS5, CRKL, MBD4, PDPK1, CCL2, MAOA, ANXA1, POLD2, RUVBL2, RAB9A, NME1, CCNI, REG1A, DUSP6, CCNH, PTPRD, IL1A, UBE2V2, IL13, ARHGDIB, IL6, PPP3CB, EDN3, E2F3, CDKN2B, GPC3, CDC25B, NONO, LDLR, PPIB, TMSB10, MAD2L1, RETN, FANCA, CCNB1, ARHGEF11, CDK11B, SHC1, SPTAN1, ARF3, CAD, PAX3, PTPN6, MAP2K1, CXCL8, NFKB1, TUBA1C, TNFSF4, PMS2, UBE2C, NACA, RAD51, WTAP, POLR2G, TIRAP, ELK4, TNFRSF1A, VAV1, IRF1, CD40, MLH1, DNAJA1, ITM2B, MSH5, POLR2H, FXYD2, CD28, MAPK3, TK1, PDK1, TAF1, EPOR, POLR2F, WNT2, PFDN2, VEGFB, CKS1B, SPHK1, BTK, TNFAIP2, CXCL6, TUBG1, PRTN3, MAK, POLR2C, CTNNB1, TOLLIP, CSNK1D, TOP2A, RAC1, RAD50, DUT, TGFA, MCM3, KNTC1, ITGA4, TNFSF18, DDX11, IL11, TOP2B, FPR1, ATF6B, DFFB, CPNE6, GRB7, FH, IGF1, TECTA, IKBKG, XRCC3, ST3GAL4, CDC14A, MAT2B, TEC, CUL4A, TNF, TP53, PTTG2, SMAD4, S100B, CD7, UBA52, RB1, RAG1, PLPP3, PCNA, AKT3, BCL2L2, FOS, FLOT2, CSF3, SSTR2, APAF1, BUB1B, PAK2, NT5M, EGFL6, NR2F1, UBA1, POLG, HIC1, SH2D2A, TRADD, CCL5, AHCY, CCND1, AP2M1, MYBL1, NCOA6, GNAQ, SPRED2, KIF22, PIK3CG, ST3GAL2, HDAC4, HLA-DRB1, MAP2K7, ERCC2, DPYS, MSH2, STAT2, PREX1, CDC23, UBB, RPA3, CCNE1, NME2, PHF11, EXO1, SORL1, GSTA3, NEK4, ELK3, CMPK1, PLCG1, CREBBP, GNB4, BTC, CSK, FGF12, FOSL1, BCAR1, MYCN, CDC16, MAP3K14, MGMT, BAX, HCK, HDAC1, MAP2K6, CDC45, XRCC4, SERPINA4, TOP1, POMC, CLDN12, PAWR, CXCL5, PMS1, STX7, ATIC, GDI2, BHMT, FEN1, AK3, PTEN, CD53, FANCF, GRAP, CHD6, MSH4, MAD1L1, PRDX3, MCM2, EIF2AK4, CDC25C, TNFRSF6B, CCL20, IRAK1, NPY1R, CDC20, ETS2, MAP3K1, NFIB, DCTD, CSNK1E, RAD21, CCNB2, MYT1, TESK2, IGF1R, DUSP4, CCR7, AK1, INPP5D, MCM5, CENPE, CSTB, INHA, IFNA17, FZD7, SST, LATS1, CDK13, IFNGR2, AK4, AXL, RUVBL1, MFAP1, NFATC3, JUN, ELK1, VHL, FGF7, APC, GUK1, IGFBP6, CDC6, CIRBP, ERCC4, CXCL2, CCN1, TNFRSF1B, NQO1, PTTG1, S100A3, CSF1, MCM7, KRT13, KPNA2, RAN, RAD23A, PLA2G4A, MAPK14, MTR, SSTR1, ADSL, AMT, PNKP, FBXW7, GAB1, BUB3, PPIL3, GJB2, WNT9A, IL22RA1, CDK8, MAP3K20, MUTYH, IL15, FLT3, NDP, UCK2, TLK1, FGFR3, POLD1, ITGB1, AKT1, DUSP12, PRKCA, RAF1, TXN, JAK1, POLL, GPNMB, MYC, POLR2J, POLB, GNG4, PIAS3, CCR3, FAS, PTPA, UBE2N, PRPS1, FANCD2, CDK2, CUZD1, MAP2, ACVR1B, NUDT3, PRKCB, CD83, ITSN2, CHGB, PTPN1, SNCA, ITPKA, CHEK1, CDKN1B, B2M, IL10RA, RET, TBC1D8, NAT8, NTSR1, ESPL1, FABP3, XAB2, NEK9, CDK7, PAX2, BMP3, CAV1, H1-5, PPP3CC, KRT6A, S100A11, CALM2, TGFBR2, KMT2C, CCNK, HUS1, EPN1, SYNJ1, BRIP1, CCR1, IL4, MCM10, MSH6, CCNF, PRKACG, PRKDC, TNFRSF8, PARP1, RASSF1, ELF3, LIN7A, RAD51D, FADD, PTMS, ERCC6, CDK4, TBK1, TRRAP, RPS6KA1, PIN1, CBLB, APEX1, RFC4, EWSR1, RAD17, CDH1, HOXA3, UBE2B, CCN2, MSR1, PPM1D, AMPD2, NFKBIA, INSL4, RAD51C, CRYBB1, ST3GAL1, HRAS, PRIM2, PLK1, CDKN2D, DNAH9, RBL2, CD72, HMGB1, STAT1, NR0B2, MPL, FLOT1, ESR1, ITPR1, CDKN1A, GNAS, CCND3, CD81, PIK3R5, MAP2K4, TERF2, ICAM1, CDK3, CCNA1, CHEK2, GCG, BCR, MATK, PGF, TOP3A, CSF1R, MAPK8, CALML3, DTX4, GRB2, S100A6, RAD54B, RELA, MLH3, KLRC4, MAPK1, BIRC5, PPP2R1B, CDK5R1, AMPH, DAG1, PECAM1, CCL4, SYT1, MAPK13, CDC25A, IKBKB, PTPRJ, MRE11, TLR7, WEE1, SKP2, E2F1, POLA2, BRCA2, ITK, CDK9, IL18, CD86, BAD, MDM2

Column: pone.0006274.s008.xls-Sheet1-Unnamed_1
Caption: sets between the two survival groups for UCSF-1, MDA, and UCLA, respectively (Tables S1, **S2**)  114 significantly enriched gene sets identified from primary GBM cohorts of UCSF-1(0.10 MB XLS)  Click here for additional data file
Genes (541): IL10, TNFRSF10B, PRKAR2A, INS, PDE6B, GANAB, CCNI, ITPR2, CDKN2A, KLK2, AKT3, MAD1L1, PALM2AKAP2, MYL2, BIRC3, ARHGEF11, SNAP25, CDKN1A, TRAF5, NCOA2, GGA1, HABP2, TNFSF14, JAK1, RB1, TESK2, EMD, SLC2A4, GNAS, RXRA, HSPB1, PPP3CA, CCND2, MMUT, ATP1B1, DUSP6, IGF2, POLR2K, DNMT3B, CD3E, PNLIP, CD19, CLU, PICALM, CDC34, GNAI2, TRDMT1, GALE, NCF1, HDAC8, MAS1, ARNT, SERPINB1, E2F3, FPGS, BLMH, CHRM4, ATP6V0B, BCL2, PLCB3, GNG7, MAD2L1, PPARA, RIPK1, COX5A, PRKN, CDK2, EGFR, PRKD1, GLS, VHL, GABBR2, MAOA, ATP6V1C1, PRM1, GNG10, MYF6, CASP8, RHO, TIMP1, RPA2, RAB3A, CAMK2A, PSAP, CDC25C, PDE1B, ARF4, TCF19, MYBL2, GJA1, CTPS1, PTMA, IGF1R, GRK6, PCSK7, CCND1, HMGB1, CNTN1, PLPP2, NUDT5, MTOR, PHKG2, PFKP, CASP3, CCNE1, CRY2, PDE4C, PIK3C3, CDKN3, ZNF318, PFKM, MST1R, GNAI1, MAPK14, EIF1, MAPK8IP2, PAK1, ASAH1, DNAH9, FASLG, RAC1, PRKD3, CREB3, EZR, DFFA, GRM4, EIF2B2, CTPS2, CXCR2, SRF, CACNA1A, POLR2A, STAT1, MED1, GNG12, CDH20, CHEK2, WNT1, TRAF1, ABL1, BCL2L1, MAP2K7, TXNRD1, GNG4, YWHAH, GALNT5, HMGB2, PRKAR1A, PTEN, MAPK8, MAPK7, TRA, CDK3, CDKN1B, ALOX5AP, ABCE1, AKR1B1, NFKBIL1, SYNJ2, CELA2A, ARHGAP1, GNA11, MARS2, CDC20, ELK1, TGFB3, RNASEH1, RAF1, MAP3K1, RELA, AP2A1, UQCRH, CASP6, PXN, LCK, CALM1, NCOR2, ATP6AP1, ROCK1, SDHB, FOS, GRB2, DNMT1, AKR1A1, CCNB2, EGF, ITGA1, CREB5, ALDH2, SORL1, AIFM1, HRAS, AKAP3, PRIM1, CDC25A, MAP2K4, TTK, KLK7, ORC3, E2F2, CCNB3, ALDH9A1, HSPA1L, BRAF, NTSR1, RPS4X, ATP6V1G1, ALDH3A1, TRB, UPB1, AKT2, ANXA6, NME7, STX18, TUBA1C, SPTAN1, MAP2K1, DHODH, CFTR, CAMK2D, GPRC5A, SOS2, MMP1, CDKN2C, PRKAR2B, PTTG1, LMNB1, PMS2, CPB1, ALDH1B1, GLUL, TENT4A, POLR2I, DDX11, ID4, PAX5, CDC6, CACNA1S, GABRA5, GCH1, SMPD2, LTA4H, RPS6KA3, PIK3CD, KCNJ5, E2F6, NRAS, PI3, ITPR1, NFYC, DUSP1, GNB3, GZMK, CRK, CSNK1E, PSMB9, ESPL1, GABRA6, BTC, ADRB2, ATF5, CHIC2, DNASE1L3, LIMK1, BTK, POLG, GNB5, GRM5, CASP7, INHA, ADD1, TFDP1, SOS1, MPEG1, ITGAV, EGR3, CACNA1D, WEE1, TRIM31, PRKCA, CDK6, BIK, ADAMTS18, ORC5, PDE1C, NFKBIA, NCF4, CREB3L4, CALM2, GPHN, DGKQ, CREB1, SLC6A13, ACTR2, PDE8A, KRT19, ABCA1, VEGFA, ATP5PO, EEF2K, DAG1, KLK1, WTAP, BAX, DFFB, SLC9A1, NFKB1, LDLR, GABRA3, MNAT1, ATP6V1F, ATP6V1A, ADH7, ADAM29, ENO2, E2F4, CREBBP, AKT1, BCKDHB, SPHK1, ADCY1, STAT5A, UBE2C, BCL2L2, PIK3R1, PTGS1, CCND3, LMNA, PAPSS1, LIPG, CD2, PPP3CB, CCT2, CAV2, PRKAR1B, OBSCN, BRD2, TP53, UBE2N, KLK5, TUBG1, ENDOG, MEF2A, PCDHB15, FAS, PRKACB, RUVBL1, UCK1, ENTPD1, PIK3CA, GAK, MOG, GABRA1, VCL, HPR, CYCS, APAF1, VAV1, ADCY9, EIF2S1, PRSS50, ALS2, RAN, PLA2G4A, NUDT4, RARS1, GNG13, CCL5, DYRK1A, CAMK2G, GNA15, TIMP3, GP9, CTH, AMPH, HPRT1, FADD, F2R, RRM2, EGR2, EIF3E, PSMB10, RHOA, JAK3, CALM3, RPS6KB2, CCNA1, HSPA1A, ACTN1, UBE2B, CTSG, CCL11, BLNK, PSMC3, MAP2K6, ADH1B, COX6C, ST14, PRKCG, SMC1A, EGR4, GADD45A, JUNB, CD22, POLR2E, MKNK2, CCNG1, PARP1, TFIP11, FH, ATP6V1H, SULT1A1, TRAF2, ADAM2, TNFSF12, CDK11B, CASP10, HDAC3, GJC2, PRKCB, DDIT3, KCNQ5, KLK3, PPARG, MAPK10, JUN, TCF12, GNB1, DES, MDM2, VAV2, NFATC2, CACNA1B, ORC4, PLA2G6, CCNK, MMP28, CDKL5, CCNH, PKIG, CDH1, ROCK2, ADAM12, MEF2B, CCNB1, TMSB10, ADHFE1, HES1, MAPK1, PPARGC1A, PIK3C2G, CCNG2, PFN1, NFKB2, CTSC, BCR, ATP1B3, ORC6, PSMD8, USP25, CRKL, IL4, SYT1, GNA12, CYP3A5, NOS1, PPP3CC, VAMP2, SERPINB3, PRTN3, YWHAB, STX8, MYLK2, MAPK8IP3, NCOA1, TONSL, MCM4, GNAQ, DGKB, ATP6V0C, CASP9, FYN, SHH, PRKCZ, ITPA, NFATC1, PLA2G2A, PGF, ADCY5, CTNNA1, MCM2, ERN2, ATM, MOS, PRF1, SQSTM1, PITX2, GRIN2B, SMARCB1, TUBA4A, CASP2, GJB5, AVEN, ACTN3, TNFSF10, EP300, CTSS, ADCY6, CDK7, G6PC1, SOX30, ANGPTL2, ANAPC2, ATP5F1E, PGD, NDP, CDK4, NFATC4, GNG3, GPX1, TMPRSS6, PLCB1, ATP6V1D, PRKACG, AICDA, LDHB, PPP1CC, MAPK3, SYK, PTGDS, KCNJ3, RBL1, MMP23B, HDAC4, NFATC3, SPR, GGT1, TNXB, UQCRC2, LMNB2, PLCG1

Column: pone.0006274.s008.xls-Sheet1-Unnamed_2
Genes (534): GJB2, SEPHS1, ACADM, GRIN2D, MAP2K2, TESK1, POLR2A, VEGFB, RAB3A, BMP3, PEPD, GABRA4, PTPN11, MMP1, GCK, CDAN1, MMUT, GRIN2A, FPR1, CBS, PRKAR2A, CCNI, GAA, DGKH, CALM2, SPAM1, DAXX, FDXR, MXI1, CAMK1, FOS, AKR1B1, CAMK2A, LIPF, MAPK8IP3, SHMT1, CCNA1, PDE4D, HDAC2, ACP3, PSMC3, TRADD, TMPRSS6, PDE4A, CDK8, CDKN2D, UMPS, GDI1, EPS15, ASAH1, ATP2B1, ORC2, PSMB10, SPHK1, CHEK1, RGS4, ATP6V0E1, PIK3R1, MATK, CANT1, GNA15, GNG10, FLOT2, NFKBIL1, PPP3CB, NEK1, EGR3, ALPP, TNFRSF25, EGFR, BCL2, AKT2, MYC, NFKBIB, HSPA1A, CASP10, CTSZ, KDR, PKIA, KLK3, TFDP2, GRK5, MUSK, ADRB1, AHCY, NME1, CDK5R1, S100B, KRT14, KLK6, IRF1, AKAP1, STAT5A, DFFB, MARS2, CASP2, GNB2, TRAF6, GRK4, CDK3, CAMK1G, FOXN3, TOB2, NFKB1, BTG3, GK, RAC1, CHGB, PPP1R13B, MMP28, PDE4B, DGKA, ORC4, HRAS, FHIT, PLP1, PAX8, KRT6A, PXN, GSK3A, TMSB10, GALT, STAT1, ALDH9A1, PTTG1, PRKAR1A, FDX1, CFL1, PLN, CYP51A1, EIF2B1, ABL1, ESPL1, SHC1, SMPD1, SYK, PTMS, CTNNA2, PCSK7, PRKCZ, GNG5, GORASP1, ATP5PO, PSMD9, CCNE2, GNAQ, JAK3, MAOA, PLA2G2D, LYN, CFLAR, CCL5, ATP6V1H, CASP3, PARP1, MAPK8IP1, BCCIP, GGA1, TK2, RYR2, CYCS, PCNA, CYP11A1, CDC14B, MAP3K14, NR6A1, ALOX5, GNAI3, ADRA1D, CAMP, TF, PPM1D, SMAD4, ATF3, HDAC4, PAK2, TERF1, E2F5, GNAS, NFKB2, ADAM29, NFKBIA, DDX11, PRKCQ, MAP3K7, GABBR1, GGH, FAF1, ATM, WASL, PRKCA, RELA, TUBG2, TNFAIP2, SAR1A, KCNJ3, SFN, ATP6V1B1, ARF6, BAX, RPA1, CDC25A, DGKG, CREB3L3, MAPK3, ARHGAP11A, GNG3, NCOR2, MAPK11, ATP6V1F, TNF, RACGAP1, POLR2B, MAD2L2, HGF, DFFA, CASP9, CPB2, UAP1, PRKAR1B, DIABLO, AKAP12, CCNE1, CDK7, CD79A, ADCY2, PTK2, PPP1R1A, RAF1, ARHGEF11, CR2, SRC, NFATC2, NFATC4, TPSB2, AKR1A1, PKIB, KLK10, XIAP, CASP7, POLA1, GZMB, RET, CDK13, LMNB1, LIMK1, NOS3, BCL2L13, CSRP1, ATP6V1A, PPP3CC, FRK, MAPK14, MAPK9, NEFL, EVL, MMP7, CTSH, PRKCE, ITPR2, PRKAR2B, BTK, ST14, PIK3C2G, EIF2B3, CCNF, GRM7, JUN, POLRMT, STX7, GNAZ, PSMB4, NUDT2, RGS6, ORC1, RPS6KA1, ATP5F1E, BCL2L1, CASP8, NFKBIE, CABIN1, BCAR3, GABRA5, IFI16, GPI, AMPH, ARG2, F2R, GSN, BMP4, BCL2L2, MTR, MAT1A, ADRB3, PTPN7, CCNG2, E2F4, MYOD1, CDC25C, GNA11, FADD, CDA, CRADD, MAP3K1, MMP10, FOSB, CCNK, CDC42, MAP1B, PDE6H, PPP3CA, WASF1, ATP6V0A1, CDKN1C, RAN, PTTG2, FBP2, GAS7, ATF6B, AGA, PDE6A, MAFG, KLK5, PRKN, FANCG, RRAS, CTSD, MAPK10, BIRC3, CSK, ESRRA, MCM6, STX18, MRPL58, IL1A, GNG12, NFATC3, PTCH1, PRM1, PTEN, UBE2C, WT1, XDH, MAP2K4, SAG, CDKN2A, NCOA1, RIPK2, BIN1, SERPINH1, CALM3, PTGDS, CREB5, CREB3L1, LRP2, ADCY3, PDGFA, PIK3CD, DPEP1, ALOX15B, SOX30, CASP1, ITGB3, BAD, GSK3B, RHOA, NT5E, NCOA3, RAP1A, ATP6V1G3, EIF1AY, GRB2, CDKN1A, POLR2D, MCM2, USP25, TBXAS1, ADCY4, RARS1, LCT, DLC1, UBE2I, CAMK2G, POLE, HDAC5, CDC45, YWHAH, ADH4, CLOCK, GNAI1, MEF2D, ALDH1A3, TCF3, ALPG, PRKCB, PGM3, COX5B, RAD21, LCK, RAB3D, RBL1, BAK1, MAPK8, RGS10, KCNB1, CASR, APC, HUS1, ALDH3A1, CDC7, ATP6V0D1, MAP2K1, EIF4E, ATP6V0C, SUFU, LDHC, ITPR3, MYLK, GPRC5A, PRKD1, ADAM2, CCND3, SST, HABP2, SERPINB3, TH, USP5, MAP2, ESR1, CCT2, MAK, MAPK13, ATP2A3, FCER1G, ELK1, ADCY7, TRRAP, THRA, ATP6V1E1, B4GALT1, ID1, AKT1, ORC3, RB1, LAT, MAP3K8, UBE2B, ITGB1, GADD45A, TIMP3, PER1, GNAL, NCOA2, YWHAQ, GABRA2, P4HB, ITPR1, BAG4, TBP, TNFRSF10B, CCND1, CDC20, PSMD8, CPNE1, CDKN2C, TAF1, EDNRA, TNFSF14, DPYD, PGK1, DLG4, COPS5, FCGR1A, INHA, CALM1, DNAH9, BIRC2, MCM4, TUB, RYR1, TNFRSF10A, CDK4, CCNG1, CDKN1B, SKP2, NFATC1, DAG1, SYT1, ALDH3A2, IKBKG, RGS7, PIN1, CPNE6, CREB3, RGS5, OPN1LW, BUB1, SDHD, PRKG2, RGS18, PRF1, POLR2L, BRD2, CHIC2, PRKACB, PLCE1, FLT4, ORC6, UQCRC2, KLK1, CCNB1, CDC23, TP53, GNGT1, TP53BP2, SOS1, VEGFA, CALR, CAMK2D, POLD1, EPHB2, CAPNS1, AKAP6, MSH2, CHRM1, PIK3CA, CDH10, CAMK2B, MAPK1, RASA1, RXRA, PLCG1, ALDH1A1, NQO1

Column: pone.0006274.s008.xls-Sheet1-Unnamed_3
Genes (520): ATP1B2, KISS1, PDE6C, GJB4, CXCL1, TNFSF10, TNFRSF1A, CALM3, RGS14, ATR, LMNB2, GABRA1, TP53, NPY1R, NTRK1, LPL, ITPKB, NOX1, EDN1, PLCB1, CCND1, LRP3, RGS9, LYN, SKP2, TRIP10, AGPAT2, RGS19, PAK4, EP300, GNAO1, VAV1, TUBG1, PTGS2, VHL, AKAP9, USP5, TERF2IP, CASQ1, LIPC, TIMP1, CCND3, MAT2B, E2F1, AKAP8, FAS, CHRM2, CDC45, CCND2, EGR2, NT5C, CASP9, CDK7, TP73, GRB2, MCM2, AKT2, MAP2K7, KLK6, NFAT5, POLL, RAF1, DYRK1B, PRKCB, CDK8, CENPE, E2F6, ATP6V0D1, NFKBIA, TNF, HDAC6, NR6A1, CHUK, ADAM29, ACTN2, MAPK14, CTCF, STX6, MAPK8IP2, PRKAR2B, CDC5L, MOG, FCER1A, UBE2N, CSK, DLG5, ASPH, ALPP, DNM1, TNFSF15, GNAI2, APAF1, BCKDK, AKAP11, BRCA1, INSR, AMFR, DAG1, NFATC4, DGKD, RPS6KA5, KLK10, F2RL3, NFKB1, NFATC3, CDK4, MAPK1, ATP6V1B2, HTR2C, MCL1, AKR1A1, VIPR2, CAMK4, RRAS, CPNE3, CACNB1, GNB4, PREX1, KLK5, HSPA1L, ATP6V1E1, MAP3K1, MYOG, TRAF2, UBE2V2, POLQ, PRKACB, EEF1A1, CLDN11, POLE2, CDK2, LCT, POLR1B, MAPK8, EIF3I, CFL2, PTN, KCNQ5, BMAL1, CERK, USP25, MYC, HK1, FOLR1, UNG, AKAP10, PCSK7, MAPK10, MRAS, MADD, AKAP4, BIRC3, ASL, TUBA4A, PIK3CA, MAPK9, PDPK1, DCK, GLB1, ROCK2, ATP6V1G3, PINX1, PEPD, CDH16, PRKDC, ATP6V1C1, PRKCQ, TPSB2, ADCY7, HGF, RIPK1, STAT3, HDAC1, SHC1, GZMB, CHRM1, EGFR, CPA1, C1R, CALM2, PPP3CB, CKS1B, EIF2S2, GLA, ARHGAP6, TRAM1, RGS11, CDK5, CCNE1, GGA1, FYN, CD3G, ALDH2, CYBA, GTF2F1, RAC1, ALDOA, CELA2A, CASP8, ID2, PIK3R1, GABRA2, ELK3, ACTR3, NSF, MEF2D, BRD2, EIF2B5, SUFU, BIN1, PAK1, PDGFRA, NBL1, PTTG2, AP1S2, NHERF1, ADCY1, GNB1, FLT1, RPS6KA4, CDC34, MAP2K3, PLCB3, CHGB, GABRA3, CDK17, PSMD9, CACNA1A, FOSB, FLOT1, SOS1, IKBKG, FLNB, WNT1, GAS2, ADH1A, CREB1, PAK6, PDE8B, PPP1R12B, MCM6, HDAC3, CDKN1B, HRAS, RASA1, HYAL2, AIF1, MAP2K4, SLC8A3, MAP2K6, VEGFC, PNLIPRP1, CDC42, MCM7, OBSCN, PGK2, IGF1, GJB1, PPP3CA, ALPG, NFKBIB, DNMT3A, SYT1, AKT1, CACNA1E, PLA2G2A, CCNA2, CTH, ZAP70, TGFA, PTPRA, WTAP, WEE1, TXN, CFL1, LMNA, ITPKA, JAK2, NTSR1, ADH1B, MMP7, GNAQ, CD79B, HERC1, ORC1, MACF1, DNAH9, CDC25B, KLK7, ATP6V0E1, MYB, MMP2, PPP1R15A, PIK3C2G, MCC, TGFB1, ALPL, ATP5PO, PTPRC, CCNG1, CXCL12, FOS, KLK2, KNTC1, HDAC7, STX18, CALM1, CYP51A1, PDK1, IFITM1, CAMP, GRIN2D, GGT1, PRKAR1A, ATP5F1E, HSP90AA1, PTK2, PTGIS, ARHGDIB, PSMD8, COX6A1, TYMS, IL10, SRC, PRKACA, CAMK2G, ARHGAP4, TMPRSS6, TESK2, PRKCI, ATP2B2, NME2, ALDH1A3, MAOA, PSMD4, RGS20, ITPR1, ELK1, GRM3, ARHGAP5, PDGFA, ADCY6, CYCS, CCNH, MAPK12, CASP3, MAPK3, GRM2, ATP2B3, CCNB1, PAK2, NFATC1, GBA2, CHEK1, PGM1, RGS16, CREBBP, GJA5, CPM, PCNA, BID, CASP7, CHRNA1, SYK, BIRC2, GNG7, NEK9, SULT1A1, CYP17A1, RPP14, PRKCH, PIK3CD, MMP10, KRT7, ITPR3, ANAPC2, PLCG2, AGR2, FAT2, KLK1, CCNA1, TUBA1C, GTF2B, ATP6V1F, YES1, BAK1, CAMK2D, MCM5, GNB3, E2F2, TRA, PSMB8, RHOA, PTTG1, BLNK, GRIN2C, EDNRB, BIK, ENDOG, PLCG1, UBE2I, ATP6V1C2, CDC25C, EIF5A2, PRKCA, MEF2A, NFATC2, RGS17, MMP9, GALK1, SERPINH1, AGT, TNFRSF10B, SIAH1, GRM8, CD40, LDHA, GNG4, POR, PLPP1, NDST2, DFFB, SMAD3, MIB1, KMT2C, GNGT1, CCNE2, CREB3, TBXAS1, CDC37, ATP6V1D, CDC25A, FRS2, TNFRSF10A, CDC14B, ETS1, FGF1, CDC16, GNGT2, ADRA1A, PHKG1, ATP6V1B1, BCAR1, CDC14C, ROCK1, CTSK, CTSE, AKAP5, IVD, UPP1, CDKN2B, CDKN1A, PLAT, CDKN2A, S100A6, GADD45A, DUT, DTYMK, BCCIP, S100B, PRF1, ARRB1, CD14, NME1, KAT2B, PLPP3, BAX, SMO, GABRA6, MAD2L1, PRSS50, CDKN3, GJA4, ZFYVE26, BUB1B, GNAS, DFFA, GTF2E1, BCL2, RGS3, PSMB4, MAP2K1, CCNB2, XIAP, EIF2B4, GJB6, LALBA, SHMT1, MAFK, CASP2, RAB3D, PTPN13, CBS, TRAF3, ADH1C, TESK1, CAMK2B, MCM4, MAPK13, IL1B, DGKE, PRKACG, GRM1, RRM1, GALK2, TK1, TOP2B, RYR3, UBE2C, AKAP7, RAB3A, EIF2S3, CDC42BPB, ZBTB16, RB1, PPP3CC, ATP6V0A4, TNFRSF1B, CAMK1G, GSK3B
